Paper: PMC12140344
Source: Rummagene, which extracts columns of genes from supplementary tables. Genes are given as human symbols even where the study used another organism, and not in the table's order.

Column: ADVS-12-2414646-s001.pdf-2-Gene
Genes (14): DDX3X DDX5 DHX9 EZH2 G3BP2 INSIG1 PRKN RBCK1 TRIM28 TRIM8 UBE2D1 UBE2D2 UBE2D3 UBE2N

Column: ADVS-12-2414646-s001.pdf-3-P53
Genes (10): BAG6 CDK15 ESR1 G3BP1 ISG15 KLF5 PITX2 PTEN UBC UBE2H

Column: ADVS-12-2414646-s001.pdf-4-HNRPU
Genes (9): CHD4 DDX10 DDX20 DDX23 DDX27 DDX56 DHX58 IFIH1 KMT2E
